Paper: PMC3279522
Gene lists read by software from the paper's tables and supplementary files (Rummagene). Names were converted to human gene symbols, whatever the organism studied; row order is not kept.

Column: supp_db10-0543_db100543SupplementalTable3.xls-Impute-Candidate
Caption: Online Appendix
Genes (40): ABCC8 ADIPOQ ADIPOR1 ADIPOR2 ALOX5 CAPN10 CREB1 CYP3A4 FOXO1 GCG GCK HNF1A HNF1B HNF4A IQGAP3 ITLN1 ITLN2 KCNJ11 MC4R MEF2A MEF2D NEUROD1 PCK1 PCK2 PDX1 PKLR PPARA PPARG PPARGC1A PPARGC1B PRKAA1 PRKAA2 PRKAB1 PRKAB2 PRKAG1 PRKAG2 PTPN1 SLC22A1 SLC22A2 SLC47A1

Column: zdb2672.nxml--Gene
Caption: **Table 5**  Candidate gene variants showing a nominally significant interaction with the lifestyle intervention in the DPPHR (95% CI)CAPN10HNF4APRKAA2PRKAG2GCGPKLRPPARGC1AHNF1AABCC8PPARAPPARGC1BPRKAG1MC4RHNF1BSLC47A1MEF2APPARGCYP3A4ITLN2SLC22A1PRKAB2CREB1ADIPOQ
Genes (23): ABCC8 ADIPOQ CAPN10 CREB1 CYP3A4 GCG HNF1A HNF1B HNF4A ITLN2 MC4R MEF2A PKLR PPARA PPARG PPARGC1A PPARGC1B PRKAA2 PRKAB2 PRKAG1 PRKAG2 SLC22A1 SLC47A1

Column: supp_db10-0543_db100543SupplementalTable2.xls-OPA-Unnamed_3
Caption: Online Appendix
Genes (49): ABCC8 ACE ADIPOQ ADIPOR1 ADIPOR2 CAPN10 CASQ1 CREB1 CYP3A4 FOXO1 GCG GCK GCKR HNF1A HNF1B HNF4A IRS1 ITLN1 ITLN2 KCNJ11 KCNQ1 LIPC MC4R MEF2A MEF2D NEUROD1 NOS3 PCK1 PCK2 PDX1 PKLR PPARA PPARG PPARGC1A PPARGC1B PRKAA1 PRKAA2 PRKAB1 PRKAB2 PRKAG1 PRKAG2 PRKAG3 PTPN1 QPCT SLC22A1 SLC22A2 SLC47A1 STK11 TNF
